Paper: PMC8858629 (part 1 of 3)
Source: Rummagene, which extracts columns of genes from supplementary tables. Genes are given as human symbols even where the study used another organism, and not in the table's order.

Column: CTM2-12-e702-s004.xlsx-CSPC_UP-Table_S5_Genes_differentially_expressed_of_chondral_lineage_in_adults_vs_children_NCs
Caption: whereas relatively few DEGs were specific to a single subtype (Figure 3B and Figure **S5**)  Supporting Information  Click here for additional data file
Genes (181): EIF5, PMAIP1, G0S2, PLA2G2A, TAF7, GABARAPL1, SRSF3, TIPARP, HSP90AA1, FNIP2, PHLDA2, SLC39A14, RGCC, NRP2, CXCL3, STC1, THAP2, IER5, RPS11, FOXC1, NR4A3, RPS20, IGFBP7, YWHAH, FN1, FOSL2, FGF2, DCN, BCAS2, WTAP, SNX9, COCH, RPL27A, BTG2, KLF6, SIK1, RANBP2, RASSF8, HSPA6, CD44, SFPQ, SOD2, ISG20, IL11, DNTTIP2, CDC42SE1, TMSB4X, AKR1C2, POLR1F, CDV3, SERPINE2, TGIF1, TFPI2, PHLDA1, ATP1B3, SLC4A7, CDKN1A, FST, GEM, IFI16, NAMPT, SCGB3A2, ABL2, CCN5, TAC1, APOD, CXCL2, RAB21, HSPA4L, YBX3, ZFHX3, CREB5, MMP1, KDM6B, IL6, RGS2, PRELP, ITPRIP, STK38L, CHMP1B, PTGES3, SERPINA1, SLPI, DDX18, NR4A2, HNRNPU, DDX24, LRIF1, PRMT9, SQSTM1, CRYAB, NFKB1, LIF, MRFAP1, VPS37B, SLC7A2, GPATCH4, FOSL1, C11orf96, RPL31, KCNMA1, INHBA, DST, MMP3, RPL23, NSRP1, RPL13A, PRRC2C, PTP4A1, LEPR, CHD2, ANXA1, TSPYL2, MAT2A, CREM, HSPA9, BAG1, GPX3, PNRC1, PDE4B, MAFB, BIRC3, BRD2, SOCS3, ATF4, NFE2L2, MEDAG, PTGS2, NFIL3, FGFR1, CEBPB, IER2, IGFBP5, LUM, ELL2, GPRC5A, ZNF331, HMGA1, MT-ND1, PELI1, KMT2E, ICAM1, N4BP2L1, ETS2, USP36, CXCL1, ARRDC3, MT-ND2, ADIRF, HLA-B, TNFAIP6, ARID5B, RPL38, RPL37A, MT-ND5, PTGDS, FOXO3, BMP2, CEBPD, COMP, CYP1B1, IGFBP6, CD55, NAF1, RPL7, LRRFIP1, PTX3, CP, MSN, EIF3I, ODC1, GADD45G, AXL, TUBA1C, SLC3A2, SASH1, BAG3, CXCL8, RELB, DDX21, RPS16

Column: CTM2-12-e702-s004.xlsx-CSPC_DN-gene
Caption: whereas relatively few DEGs were specific to a single subtype (Figure 3B and Figure **S5**)  Supporting Information  Click here for additional data file
Genes (98): TIMP4, TSPAN6, RPL29, CST3, HAPLN1, RPL32, COL8A1, CNMD, RPS10, RPL41, RSRP1, FAM204A, LAPTM4A, BDH2, COL2A1, RPS23, COL9A2, ELN, COL1A2, CYTL1, SNORC, MT1E, HMGN3, RPS24, FBLN7, COMMD6, RPS12, BEX3, ARF4, VKORC1, RPL5, SERF2, CRISPLD1, OSTC, GABARAP, MATN3, CTSF, RPL12, MMP2, RPL35A, CHAD, TMEM14C, MT1X, COL11A1, EID1, RPS8, CPXM2, IRF1, SERPINA5, ITM2A, SPINT2, RPS28, CLEC3A, ACSF2, JUN, COL9A1, SPARC, PPIC, PRDX4, MGP, RPS21, ID3, CCN1, RPS26, MIA, TSC22D3, ATP5MC2, SRPX2, ELOB, A2M, ZFP36, CHI3L2, RPS4X, BGN, PCOLCE, ITM2C, PPIB, CTHRC1, CCN2, CDKN1C, VIT, MEST, NDUFB1, PPDPF, NAA38, RPL6, RPL34, ACTG1, MT1M, IL11RA, COL11A2, S100B, CPXM1, PFN1, MAGED2, RPS15A, COL9A3, CD99

Column: CTM2-12-e702-s004.xlsx-EC_UP-gene
Caption: whereas relatively few DEGs were specific to a single subtype (Figure 3B and Figure **S5**)  Supporting Information  Click here for additional data file
Genes (149): CCL20, SESN2, G0S2, EPS8, CSF1, SERPINA1, RGCC, TXNIP, THBD, ATF4, RPL27A, RAB21, PDK4, IER3, INHBA, SMS, HMGB2, CTSL, ANKRD12, NFKBIZ, PTX3, GPATCH4, MFGE8, SERPINE2, EVA1B, MMP1, TRH, PRELP, RFLNB, CYP1B1, SLPI, TNFRSF11B, BIRC3, FST, METRNL, FGFR1, CEBPD, CD55, SRM, ICAM1, TPM3, MAP4K4, IER2, TNFAIP6, RPL23, RPL31, TOMM40, AKR1C2, PDE4B, MT-ATP8, PTGS2, RPS11, SOX9, MEDAG, CD44, ROCK1, BAG1, NFKBIA, S100A9, RPL13A, CD59, IFI16, DCN, ANP32B, CP, CDKN1A, LPP, SET, LAMB3, S100A16, PHC2, RASSF8, PLA2G2A, MMP3, SLC7A5, LRP10, APOD, YBX3, CXCL3, MT-ND1, FGF2, TNFAIP2, KLHL21, CEBPB, MT-ND4L, UPP1, CRYAB, SRSF5, SOD2, PTGDS, FN1, CSNK1E, LPAR1, SCGB3A2, PMP22, CCN5, LRRFIP1, ODC1, FABP5, CXCL1, IER5, CLMP, MT-ND2, RTN4, KCNMA1, LAPTM4B, MT-ND5, BRI3, KPNB1, RPS20, GPX3, RPS16, P3H2, MED10, CXCL2, UGP2, CXCL8, RPL7, GSTO1, CREB5, NOP56, SLC7A2, PPP1R14B, IL6, EIF3B, GPRC5A, CREM, FAM89A, HNRNPU, GLUL, KIF5B, NT5E, SQSTM1, SOCS3, TPM4, FGFBP2, BMP2, GADD45GIP1, EIF5, NRP2, RPS2, HLA-B, ISG20, C11orf96, YWHAH, COCH, FOSL1, HLA-E, SMOX

Column: CTM2-12-e702-s004.xlsx-EC_DN-gene
Caption: whereas relatively few DEGs were specific to a single subtype (Figure 3B and Figure **S5**)  Supporting Information  Click here for additional data file
Genes (101): IL11RA, MT1X, ID3, SBDS, LAPTM4A, CNMD, HSPA1A, CXCL14, BEX3, NGF, NMB, COMMD6, MAGED2, TUBA1A, TSC22D3, RPS4X, UBB, FSTL1, RPS8, VIT, LIMA1, SERPINA5, CTSF, RPL10, DSTN, TMEM14C, PDCD6, CPXM1, CCDC80, RPS28, HMGN3, GADD45A, RPL30, CCN2, MGP, MT1M, CLEC3A, VKORC1, PCOLCE, MMP2, RRAD, SPARC, MT1G, COL8A1, SELENOP, RPS24, WIF1, COL11A1, ITM2C, RPS3, SERF2, PXDC1, CST3, RPS21, RPL32, BDH2, ITM2B, CFH, RPS10, COL9A1, FBLN7, RPL34, LGALS1, RCAN1, RPS15A, COL1A2, CLU, CALD1, HTRA1, RPS25, MRPL44, PFN1, ETS1, RPL39, ARF4, RPS13, ELN, NAA38, RPL5, S100B, MEST, BGN, SFRP2, ZFP36, ITM2A, ACSF2, HSPB1, TIMP4, CYTL1, SERPINH1, MDFI, PPDPF, ILF2, RPS12, C12orf57, PPIC, GADD45B, COL2A1, CDKN1C, EVA1A, SUB1

Column: CTM2-12-e702-s004.xlsx-IC_UP-gene
Caption: whereas relatively few DEGs were specific to a single subtype (Figure 3B and Figure **S5**)  Supporting Information  Click here for additional data file
Genes (165): ODC1, ESM1, RYK, SOD2, SERPINA1, MMP3, CAVIN1, BIRC3, CXCL1, CXCL8, NUCKS1, TAF10, AKR1C2, DUSP1, MTURN, UBE2M, HLA-C, RAB21, S100A16, ECRG4, BRI3, SAV1, ZFP36L1, TMT1A, RPS2, SMS, EVA1B, ATP2B1, TNFRSF11B, COCH, LGALS3, CCL20, SLC7A2, TMSB4X, METRNL, TNFAIP6, HLA-B, IFNGR2, ELL2, CD44, DCN, TENT5A, WTAP, NFKBIA, RPS20, QKI, DYNLL1, GNAI2, RFLNB, TRH, LRP10, ATF4, GPX3, C11orf96, NFKBIZ, CEBPD, IER3, CSF3, ID2, ROCK1, KMT2E, TMX4, IL6, SOCS3, TNIP1, SERPINE2, RGCC, MT-ND1, RAB32, H1-2, P3H2, MAST4, PTGDS, KCNMA1, ARRDC3, MFGE8, LAMB3, IER5, RPL23, TNFAIP8, CP, MT-ATP6, MT-CO3, OGFRL1, SAT1, HLA-E, CLMP, PDK4, CXCL3, PTP4A2, HLA-A, YWHAH, EPS8, SOX9, MEDAG, FN1, RPS11, RPL27A, PTX3, MT-ND5, APOD, MMP1, AZGP1, YBX3, LPAR1, CD55, NOS2, FST, PPP1R3C, CD9, RPL13A, SDCBP, PPP1R14B, CXCL6, PDE4B, PNRC1, FRZB, ZFP36L2, AK3, NIBAN1, PRELP, ITPRIPL2, SLPI, HSD11B1, APLP2, CHI3L1, LCN2, S100A9, BMP2, SERTAD2, ATP1A1, MT-ND4, G0S2, NRP2, FGFBP2, NOVA1, CYP1B1, SLC39A14, SAA1, LPP, MBD2, CSF1, FGFR1, MAP2K2, PLA2G2A, NT5E, PHC2, ICAM1, B3GNT7, MT-ND2, TXNIP, SRSF9, FHL1, PTPN12, CEBPB, CXCL2, ELF3, TNFAIP2, HDGF, RASSF8, MAP4K4, SAMD4B, CCN5, CD82, TFPI

Column: CTM2-12-e702-s004.xlsx-IC_DN-gene
Caption: whereas relatively few DEGs were specific to a single subtype (Figure 3B and Figure **S5**)  Supporting Information  Click here for additional data file
Genes (102): COL2A1, RACK1, TALDO1, MYL12B, RPL39, MRPL44, RPL34, DNAJA1, NMB, CHIC2, PRDX1, H4C3, RAN, MT2A, CASP4, TSC22D3, SERF2, EIF4EBP1, TFAM, ELN, GADD45A, TXN, PPIC, HMOX1, MEST, IL11RA, RPS3, HSPB1, LDHA, RPS24, IL33R, RPS28, DOK5, SLC3A2, MT1G, TUBB2A, NOP16, SYPL1, PTPRE, RCAN1, UAP1, EMP2, SF3B6, BTF3, SUB1, CALD1, RPL32, RSL1D1, SDHA, ARF4, RPS10, RPL5, LAPTM4A, PMEPA1, LGALS1, DDX21, MYL12A, CCT2, ZFP36, CXCL14, TNFRSF12A, RPS15A, RPS8, LIMA1, RSL24D1, PNP, EIF3J, TXNRD1, RPS4X, MT1X, RPS13, LDHB, SBDS, NACA, PDCD6, RPS21, MMP2, FTH1, CLEC3A, HERPUD1, ACSF2, ILF2, COL11A1, NUCLEOLIN, MT1E, NDUFAF4, PLAUR, RPL29, CCN2, GCLM, MSMP, FTL, SPARC, ELK3, FHL2, COL1A2, TKT, LMNA, PPIB, GAPDH, PFN1, SSR3

Column: CTM2-12-e702-s004.xlsx-LC_UP-gene
Caption: whereas relatively few DEGs were specific to a single subtype (Figure 3B and Figure **S5**)  Supporting Information  Click here for additional data file
Genes (201): DYNLL1, MT-ND1, UBE2Z, SLPI, ZFP36L2, NAMPT, ZFAND5, RAPH1, HDGF, PHC2, GOLGB1, RPS20, PDPN, AK3, RAB21, ACBD3, GOLGA4, PNRC1, FOXO3, HLA-C, SOX9, BMP2, PDGFRA, EVA1B, RND3, MBD2, INHBA, UGCG, UBE2M, TMED2, SDCBP, EIF3B, SRSF9, RPS2, S100A9, PTGS2, PLA2G2A, G0S2, APLP2, MMP10, SLC7A2, GNB1, AKR1C2, YWHAH, MAN1A1, SAV1, SOD2, MTHFD2L, CDV3, MT-CO2, SMC5, SNF8, MT-ATP6, CDKN1A, OGFRL1, PTP4A2, S100A16, CXCL8, ADAMTS1, PTP4A1, ZFP36L1, CLMP, HLA-E, CEBPD, ID2, TNFAIP8, CHI3L1, B3GNT7, COMP, NFIB, ELL2, MT-ND2, HNRNPD, TNFRSF11B, CTDSP2, SOCS3, C11orf96, IL11, BCL7C, EPAS1, PDK4, KMT2E, LAMC2, MT-ATP8, NFKB1, BRI3, TNFAIP6, NOVA1, DUSP1, CD55, ABI2, MAST4, CXCL6, SMOX, ATF4, ARRDC3, CD81, GNAS, SCGB3A2, RPS11, TWIST1, CXCL1, IL6, CD82, FGF2, TSPYL2, RELB, MARCKS, MT-CO1, CXCL3, RASSF8, CHMP1B, ATP2B1, FST, MMP1, SAMD4B, NFKBIA, UBE2S, TNFAIP2, PTX3, IER5, GNAI2, HEBP2, ISG20, LCN2, LPAR1, RBMS1, CEBPB, METRNL, ODC1, MT-ND5, NFKBIZ, SERPINE2, NUCKS1, IER3, DYNLT3, PHLDA2, NINJ1, PRKAR1A, SRRM2, CYP1B1, FGF7, WTAP, FN1, MT-ND4, COCH, SLC39A14, NR4A2, MT-ND6, NRP2, CXCL2, DCN, SERPINA1, STC1, RPS4Y1, CSF1, MAP4K4, QKI, RUNX1, TOB1, UBE2H, MT-CO3, JUND, SOCS2, TMSB4X, DSE, TPM4, RPL13A, SNX9, ICAM1, YBX3, PPP1R14B, FGFR1, RPL27A, MT-ND4L, MT-CYB, CCL20, RFLNB, TAF10, MMP3, STEAP1, APOD, LPP, MT-ND3, NFIL3, BIRC3, CP, AKR1C1, LAMB3, MAP2K2, PMAIP1, KDM6B, PTGDS, LUM, HSD11B1, SERTAD2, PDE4B, PAPPA2, TMX4, ATP1A1, TNIP1

Column: CTM2-12-e702-s004.xlsx-LC_DN-gene
Caption: whereas relatively few DEGs were specific to a single subtype (Figure 3B and Figure **S5**)  Supporting Information  Click here for additional data file
Genes (159): TM4SF1, CHAD, GADD45B, TXN, MT1X, SPARC, MGP, RBP4, EIF3J, RPS15A, TUBA1C, ARF4, RPL29, FABP5, NDUFAF4, GADD45A, RPS23, SDHA, NACA, MYC, PDCD6, SNORC, CCT2, RPS10, RPS8, RPS7, SQSTM1, MYL12B, SCRG1, CNMD, RPS3, PPA1, SLC25A5, TIMM13, SNRPD1, MAP1LC3B, ENO1, BTF3, RPL11, RPS27A, RACK1, TFAM, EIF3M, SBDS, S100B, RPL34, SNAPC1, PNP, SERF2, C1QTNF3, NUCLEOLIN, RPL35A, TKT, LMNA, IL33R, TNFRSF1A, ELK3, SF3B6, FRZB, NME1, SNRPB, PLAUR, COL2A1, RSL1D1, ANXA1, HERPUD1, PRDX4, NOP58, DOK5, CCN1, SYPL1, RPS24, RPL19, RPS25, NOB1, BRIX1, VDAC2, NOP16, RPL26, HSPB1, NPM1, CCN2, WFDC3, ITM2A, RPL32, LDHB, RPS4X, DDX21, RAN, RSL24D1, EVA1A, PA2G4, FKBP1A, PPDPF, TNFRSF12A, TAGLN, RPL24, TALDO1, MRPS6, RPL39, DUSP14, DAB2, BGN, FHL2, CYTL1, ZFP36, TXNRD1, MT1E, STC2, MTHFD2, EEF1B2, MSMP, RPL37, CHCHD2, ELN, RPS21, LIMA1, SSR3, MRPL44, CNBP, SUB1, RPL30, ERRFI1, SRSF7, CYCS, RPS28, RRP15, BUD31, PRDX1, EIF3D, PCOLCE, LDHA, EIF2S1, BZW1, RPL5, HMOX1, ELOC, MT2A, PYURF, MRPL32, RPS13, CLEC3A, MIA, TIMM8A, RPL6, EIF4EBP1, DMKN, PCOLCE2, RPF2, CST3, PGK1, PFN1, RPL18, MYL12A, TOMM5, SLC3A2, ILF2, EIF4A1, RPL7A

Column: CTM2-12-e702-s001.xlsx-CSPC-Table_S2_Marker_genes_for_seven_cell_types
Caption: included immune cells, perivascular cells and endothelial cells (Figure 1C,D and Figures S1H,J and **S2**)  Supporting Information  Click here for additional data file
Genes (325): FOSB, NFIA, VIT, CYTL1, COL27A1, SOD1, TSC22D3, BOC, GPRC5C, STMN1, ENHO, COL9A1, MAFB, COMMD6, IL11RA, ECRG4, CD99, CCN2, SMAD7, CKS2, ITM2A, CRIP2, CDKN1C, NXT1, BHLHE40, PNKD, EIF4A2, TTC3, TRA2A, SFRP2, KLF2, GADD45G, SRSF2, CHMP1B, TSC22D1, TOP1, IER5L, MLF1, JUND, TCEAL9, DYNLL1, TMEM59, UBB, JMJD6, GEM, EPC1, PIM1, NAA38, NR1D1, LMCD1, TIPARP, PRELP, CRYAB, HSPA1B, MAGED2, RGS16, SDC2, CSRNP1, TCEAL2, TOB1, S100B, CUTA, GLT8D2, RSRC2, NUFIP2, IER2, FOXC1, CIRBP, SCRG1, TOMM7, BHLHE41, WIF1, CSRP2, DUSP1, SRSF7, HBP1, NDRG2, PPM1K, TXNIP, EID1, TMEM41B, H2AX, KIAA0040, MGP, HSPB1, BCAS2, MDFI, ARL6IP5, ID2, MSX2, SELENOW, FXYD1, ANKRD37, LRIF1, ITM2C, SELENOP, AHI1, FBLN7, CST3, SELENBP1, YME1L1, ISLR, CALM1, COL9A2, GOLIM4, FOXA3, ACSF2, ENPP1, GADD45A, PDE4DIP, GADD45B, CCDC80, CENPC, EIF4A3, TIFA, PNN, MAP1LC3B, GABARAPL1, RHOB, CCNH, SNAI1, DDIT3, COL11A2, AOPEP, PRDX2, HNRNPC, HSP90AA1, JUN, HSP90AB1, FMOD, ITM2B, NEU1, S100A1, HMGN3, JOSD1, DDX5, JMJD1C, PPP1R1B, REL, NTRK2, CFL2, CRTAP, CCNL1, DNAJB4, PNRC1, ZC3H12A, DNAJA4, BTG2, TSPAN4, COPZ2, PNISR, CKS1B, LUC7L3, COL8A1, MT1M, ARID4B, ST13, HSPA6, CD81, IVNS1ABP, NR4A1, SERPINA5, N4BP2L1, AHSA1, DNAJB6, MT1X, DDAH2, ELN, PER1, CBX4, ZFP36, COL1A2, CTH, HSPA2, H2AZ1, RHOBTB3, BMP5, BGN, SNORC, NR4A2, DNAJB1, HNRNPA2B1, RAMP1, RSRP1, TUBA1A, CHAD, IDI1, BCL3, ZFAND5, HES1, BAG3, HSPH1, ID1, ARL5B, SRSF3, NAF1, A2M, ID3, CRISPLD1, MIA, BEX3, ACAN, BAZ1A, FOS, MAP3K8, BRD2, ARRDC3, RPL34, FGFBP2, RRAD, SON, IKZF4, WWP2, HSPD1, NOP58, TSPYL2, NR4A3, HAPLN1, SRSF5, ZFP36L2, CACYBP, MCL1, EGR3, SERPINH1, SOX8, DSTN, DNAJA1, MMP2, CLEC3A, MYLIP, RGS2, RND1, TCEAL6, UBC, EGR1, MORF4L2, CCNB1IP1, TCP1, DLX5, HSPE1, ARL6IP1, PPIC, KLF4, RBM7, ATP5IF1, TMEM14C, C12orf57, SERTAD1, MRPL18, IER5, HEXIM1, KDM6B, SFRP1, EFNA1, SERF2, TRA2B, HSPA1A, CHORDC1, KLF10, ARF4, IRS2, ING1, HNRNPH3, SOD3, TSC22D2, RASD1, PPDPF, MYC, PCF11, INTS6, YTHDC1, IRF1, VKORC1, STAT3, TSPAN6, SOX9, TIMP3, WSB1, SERTAD3, DDIT4, COL2A1, SCARA3, FRZB, LMNA, NME3, SOCS3, SELENOK, PXYLP1, NNMT, SPARC, FBXO2, GTF2B, COL9A3, DUSP2, PPP1R15A, SKIL, HSPA8, PLAC9, SPINT2, ATF3, JUNB, CLK1, NFIX, H1-10, BDH2, COL11A1, SNAI2, ZNF331, CHD2, IFRD1, IL17B, MFGE8, CTSF, CLU, CNMD, CD83, ARG2, MYOC, ZBTB2, PPP1R10, TSPO, DLX2, CTSK, EGR2, ZFAND2A

Column: CTM2-12-e702-s001.xlsx-Chond-Unnamed_0
Caption: included immune cells, perivascular cells and endothelial cells (Figure 1C,D and Figures S1H,J and **S2**)  Supporting Information  Click here for additional data file
Genes (124): EIF2S2, CAV1, ERRFI1, BCL2A1, SHMT2, SNRPF, CLMP, MYL12A, SLC25A37, WFDC3, AZGP1, KCNMA1, ISG20, CXCL1, ERCC1, PTPRE, SCRG1, BMP2, IFNGR2, G0S2, PRDX1, SNORC, CLIC4, EIF4EBP1, RBP4, ASS1, SERPINE2, RPS19, MT2A, ANXA1, B3GNT7, SOD3, SNRPD1, UPP1, CHI3L1, FABP5, PDCD5, SDC4, MSMP, RPS27A, CCN1, SDHA, SEC61B, GSTP1, S100A10, ENO1, ARPC5L, BZW1, RHOC, FN1, FHL2, COXFA4, CSF1, SAT1, CCN2, S100A16, ARPC1B, NOS2, NDUFV2, EDF1, PDE4B, ATP5MC3, MTHFD2, SLPI, SH3BGRL3, LRP10, PLA2G2A, PLAUR, SSBP1, PDLIM4, RFLNB, S100A11, SERPINA1, EVA1A, CHCHD2, COL9A2, DUSP14, PTTG1IP, NME1, FST, SEC61G, CCL2, ARPC2, S100A6, CHI3L2, PCOLCE2, GLO1, SPRY2, GLIPR1, S100A1, S100A2, MMP3, TALDO1, CALM2, ANXA2, HAPLN1, IL33R, LAMB3, STK17A, PKM, ACSL3, LOX, TNFRSF11B, MT1E, TNFRSF12A, MIA, PGAM1, FRZB, PSAT1, PDCD6, MCFD2, ADK, SYPL1, GTF3C6, NUPR1, LCN2, HMGA1, COL9A3, ACTB, S100A13, P3H2, DBI, FGFBP2, SRPK1

Column: CTM2-12-e702-s001.xlsx-SSPC-Unnamed_0
Caption: included immune cells, perivascular cells and endothelial cells (Figure 1C,D and Figures S1H,J and **S2**)  Supporting Information  Click here for additional data file
Genes (426): ADIRF, CPEB4, FGF18, KLF4, NEU1, HAS1, H1-10, PTGDS, SRSF3, CTSK, H2AZ1, RHOB, MGP, CD99, S100A4, ARID4A, IRF1, CELF2, AMD1, TIMP2, ANKRD10, CAMLG, KIF1B, HBEGF, USPL1, DSEL, PRG4, CSRP2, HSPA6, CCDC80, LTBP4, RGS2, NR2F2, MFAP5, PTGES3, DNAJB6, LARP4, ARRDC3, TSC22D1, H2AX, TOB1, COL1A2, TCEAL9, ABI3BP, ANK2, MIDN, NFIL3, OMD, BHLHE40, LUM, SERPINH1, DNAJB1, MXRA8, ZFAND2A, SNAI1, TIMP3, LMNA, NXF1, MAFB, COL3A1, RLF, ASPN, CHMP1B, DYRK3, FGF7, EPC1, WEE1, PCF11, FOSB, ZFP36, ZSWIM6, KMT2E, DDAH2, OSR2, KLHL24, CRABP2, IFRD1, IVNS1ABP, TSC22D3, TCEAL7, IL32, SLC38A2, ANXA4, THBS2, DIXDC1, FHL1, CDKN1C, PHYH, MEF2D, CALM1, SGK1, COL6A2, FGL2, HSPA1A, CBX4, PCDH9, RSRC2, CKS2, BCL3, NASP, IGFBP5, CLEC2B, HSPA1B, MAP3K2, CXCL12, COMP, CD83, PLTP, EIF4A2, SERTAD3, SOD1, ZFP36L1, RRAD, AZIN1, IFITM3, PGM2L1, MEIS2, DDIT4, PLK2, NR1D1, SSPN, PCOLCE, CDKN2AIP, GSN, UBB, ID4, PDK4, AQP1, PER1, P4HA1, RHOU, JUND, YY1, KLF9, NNMT, IGFBP7, SRSF7, FOXC1, ANKRD37, NFE2L2, UGCG, MTCH1, SELENOP, SPARCL1, MSX1, PXDC1, RSRP1, PFKFB3, SCML1, RYBP, CFD, VEGFA, ZFAND5, MAP3K8, HSPD1, GEM, PPP1R10, COCH, TXNIP, KLF10, FEM1C, FOSL2, EGR1, FSCN1, PLAC9, TENT5A, INTS6, PKDCC, FAM180B, ZC3HAV1, HSPB1, MYC, HSPA8, APOE, PI16, ZNF503, FBLN1, TCP1, HAS2, ARID5B, CDKN1A, COL5A2, AEBP1, ALKBH5, TSPAN4, MKNK2, EGR3, NR4A3, MYOC, ZBTB2, NDRG1, RSBN1, DUSP1, ITM2B, FBLN2, MAP1LC3B, KCNE4, SERPING1, LGALS1, TSPYL2, SOX4, COL6A3, MYLIP, SKIL, C1R, REV3L, ZNF106, UBE2B, ING1, DCN, SELENOW, ARC, TAC1, CD9, GADD45B, IER2, GPRC5A, MFAP4, IDI1, UBE2S, MAP1A, CDC42EP4, JMJD1C, BAG3, NFIA, SFRP1, LEPR, TRA2A, GADD45A, ID2, MMP2, IGFBP6, SLC2A3, UAP1, SASH1, PMP22, HTRA1, JUN, NAA50, HSP90AA1, SLC20A1, GAS1, PTN, STIP1, RGCC, NKRF, STAT3, FAM43A, IER3, TRA2B, CACYBP, ARMCX1, HNRNPU, TMEM100, PNRC1, NR2F1, KLF6, DYNLL1, GADD45G, IRS2, SERPINF1, NUDT4, ZNF703, YTHDC1, GPBP1, KLF2, NMB, EIF4A3, AFF4, GABARAPL1, LHFPL6, PRRX2, DDIT3, CREBRF, KDM2A, RBBP6, BRD2, COL1A1, NR4A2, ABL2, POLR2A, HSPA4, PRNP, LRIF1, ADAMTS1, BCAS2, SCX, CREB3L1, HEXIM1, ZMYM5, ARL5B, CFH, PCBP1, TCF4, ARL4A, BTG2, TOPORS, YME1L1, SOCS3, CPED1, ATF3, MORF4L2, ID3, PPP1R15A, CLIC2, HNRNPH3, ANGPTL4, ARL6IP5, PDGFRL, HES1, CEBPD, ST13, DIO2, NAMPT, CRISPLD2, PLP2, DNAJA4, SFRP4, CRYAB, DEDD2, DNAJB4, VCAN, TMSB4X, FOS, DLX5, SELENOK, HBP1, SARAF, SPEN, GPNMB, IER5, SNX3, MAP1B, SIK1, HSPE1, IFITM2, ARL6IP1, ID1, ADM, RASD1, NR4A1, NUFIP2, AKAP13, TIPARP, SPTY2D1, NFAT5, DDX39A, DNAJA1, CSRNP1, UBC, TUBA1A, REL, SERTAD1, ARL13B, IER5L, OGN, TNXB, IFI16, FAP, MCL1, FXR1, CHD1, CCT4, TIMP1, CXCL14, CYBRD1, COL14A1, HSPA2, PDGFRB, DDX5, FUS, CCNL1, RBM39, SFRP2, HSPH1, ZNF331, ZBTB35, SBDS, SESN3, PPM1D, ANGPTL7, HSPA4L, TLE4, CHORDC1, TSC22D2, DPT, NFKBIZ, WSB1, RND3, ZFP36L2, MGST3, PEG10, DKK3, BAZ1A, MOB4, JMJD6, SRSF2, H3-3B, APOD, TECR, ARL4D, CRIP1, CEBPB, RORA, NOP58, FILIP1L, ANP32E, STING1, RGS16, PIK3R1, HSP90AB1, TMSB10, PIM1, JUNB, ARID4B, BHLHE41, AHSA1, TWIST1, MACO1, TAMALIN, MRPL18, CLK1, KDM6B, MXD1, FKBP4, ZC3H12A

Column: CTM2-12-e702-s001.xlsx-SC-Unnamed_0
Caption: included immune cells, perivascular cells and endothelial cells (Figure 1C,D and Figures S1H,J and **S2**)  Supporting Information  Click here for additional data file
Genes (212): ZEB2, MPZL1, PRRX2, PTX3, COL14A1, FOXP1, CSNK1E, TSHZ2, COL3A1, AHR, DLC1, PTGES, FOSL1, COL4A1, TAC1, CREM, FTL, GLA, DCN, SERPING1, FGFR1, ADAMTS4, MAFG, PRG4, MARCKS, CEBPB, SPOCK1, ABI3BP, OSGIN2, C17orf58, MGST1, GFPT2, TGIF1, IRAK3, CXCL8, THAP2, CDKN1A, TNFAIP3, WIPI1, ABCA1, COL1A2, DDX21, APOD, FTH1, SOD2, VEGFA, MSX1, CSF3, TGFB3, PDE4D, NFE2L2, FBLN5, PEA15, FOXO3, AXL, COL1A1, BASP1, ITPRIP, TIMP1, SFRP2, TNFAIP6, LTBP4, DPT, CXCL14, SEPTIN11, HAS1, ADAMTS5, CELF2, FGF7, ABL2, VASN, PLAU, IGF1, GPRC5A, TIPARP, CDC42EP2, ACKR3, S100A4, PID1, CTSL, ARID5B, SQSTM1, C1R, NFIL3, PFKP, MMP14, IL1R1, SPARCL1, PNPLA8, KHDRBS3, IGFBP6, NDRG1, NFKB1, VCAN, TSC22D1, MTHFD2L, RETREG1, PAPPA, GLS, INHBA, PHLDA2, CXCL5, CFD, MMP3, CREG1, FGL2, AEBP1, IER3, IL32, CTSS, IL33, AKR1C2, CDH11, MSC, COCH, TWIST1, PEAK1, PTGDS, NR4A2, GSN, LIF, COL6A2, FAT1, C1S, SOX4, CHSY1, KLF9, GEM, BIRC3, BNIP3L, GSTO1, COMP, OGN, ARSG, DIO2, ETS2, APOE, TMSB4X, RAB21, IGFBP3, PCOLCE, IFNGR1, CMSS1, TMSB10, AKR1C1, CXCL3, FOXC1, IGFBP5, METRNL, TNFAIP2, GCH1, PRSS23, ABL1, FGF2, RBMS1, THBS2, CHMP1B, RND3, KDM6B, MAP1B, SPART, MMP10, KCNK1, GNL3, COL6A3, B4GALT1, CREB5, NAMPT, HSD11B1, GALNT15, CFH, PRKAR1A, NFIB, PTGS2, TACC1, LGALS1, KCNE4, NINJ1, ATP1B3, FOSL2, CRISPLD2, GYPC, CXCL2, MEDAG, ESM1, LUM, IGFBP7, FYN, EPAS1, RIPK2, CSTB, SASH1, PDGFRA, CA12, PLPP3, NNMT, CHD1, ADAMTS1, NBL1, ID4, TLNRD1, IL6, SERPINF1, IGFBP4, TYMP, SFRP4, MMP2, FBLN1, CFLAR, CYP1B1, PMAIP1, REL

Column: CTM2-12-e702-s001.xlsx-Immune-Unnamed_0
Caption: included immune cells, perivascular cells and endothelial cells (Figure 1C,D and Figures S1H,J and **S2**)  Supporting Information  Click here for additional data file
Genes (414): TNFRSF4, THBD, DSE, OASL, SLC2A6, RNF213, MMP19, SOAT1, NRIP3, ASAH1, LPXN, LILRB4, ID2, C5AR1, ATP6V0D1, LACC1, CFLAR, NINJ1, CD74, VEGFA, NOTCH2, TIPARP, LPAR6, ACSL1, TMSB10, RHOH, ARPC5, UBAC2, GPX4, P2RX4, PTGS2, IL24, TNFRSF18, SLC16A3, LHFPL2, REL, CSTB, AHR, DAZAP2, NLRP3, ENG, HLA-DRB1, IRAK1, ATP13A3, CCL4L1, PTPRC, PRDM1, NCF2, CLEC4E, HCLS1, SERPINB9, ADAM9, SEMA6B, SRGN, EHD4, AQP9, NEU4, CD163, NAMPT, LYZ, PTPN12, FCGR2A, CD14, RAB31, S100A4, CCL4, CXCL2, ATP2B1, IL10, PKIB, SERPINB1, TLN1, RNASE1, OGFRL1, CREG1, CST7, VASP, CASP1, ATP6V1H, PFKFB3, APLP2, ATP8B4, LCP1, CTNNBL1, NANS, STK17B, CD274, FLNA, PSAP, CXCL5, TNFRSF1B, MYO1G, SOCS3, FTL, PPP1CA, CDYL, OSTF1, SELENOT, CYRIB, CORO1C, ZFYVE16, ITGB8, C1QB, ATP2C1, KLF6, KYNU, SLC36A4, ATP6V0B, CEBPB, AMPD3, MPC2, IL1A, EFHD2, ZC3H12C, BCL2A1, TNIP3, PLEKHO1, HLA-DMA, EBI3, ETS2, GM2A, RIN3, PID1, LRP12, TXN, IRAK3, MOB1A, B2M, FERMT3, FCMR, ATP6V1F, TRAF1, CXCL8, NQO2, CD93, CD68, EMILIN2, ANTXR2, GPR183, PPP1R15A, CTSH, SLAMF7, NRP2, PTGIR, MMP14, SDC2, PLA2G7, LCP2, NFKB1, RCSD1, DRAM1, CELF1, OTUD1, CARD16, SLC43A2, RAB13, CCR7, ADAMDEC1, PSTPIP2, ABCA1, ERP44, SNX8, JARID2, GNA15, INSIG1, ADM, CAP1, MT-ND1, KCNE5, PDE4A, SH3BP5, SH3KBP1, PLAUR, CD47, IL1RN, GPSM3, ACTR2, NFE2L2, MSR1, CALR, HLA-B, SLAMF1, BCAT1, BAALC, TPM4, TYROBP, ARMC9, RIT1, ATP6V1B2, SLC6A6, ARFGAP3, MGLL, SLC22A1, DDX60L, CCL18, HTATIP2, RHBDF2, PTPN1, COXFA4L3, MS4A7, TMSB4X, SLC16A10, GPX1, MSANTD3, NTAN1, DMXL2, ATP6AP1, CLN8, TALDO1, IVNS1ABP, ENPP4, CDCP1, DUSP4, PLEKHB2, GRB2, MAFG, CYTH1, GJB2, PLSCR1, TLR2, RAPGEF1, ASPH, H3-3A, CYRIA, LYN, GRINA, PDE4DIP, TDP2, STK4, OXSR1, FMNL2, EMP3, ATP6AP2, HLA-DPB1, PILRA, SLC39A8, CTSL, CCRL2, SPI1, IRAK2, SGTB, CTNNB1, GSTO1, PIK3AP1, DUSP2, ATOX1, TNF, MT-CO3, SERPINB2, PLD3, CXCL1, RILPL2, SLC31A2, SLC7A11, ANPEP, MARCO, HLA-DQB1, SQOR, TUBB, PPIF, HCK, S100A9, SUSD6, DNAJB6, FKBP2, STX7, ABL2, NPL, NRP1, IL10RA, MAFB, SAMSN1, CD109, IDO1, FTH1, TCIRG1, MMP9, IL3RA, P4HB, AP1S2, GPAT4, CCL3, STX11, ARPC3, RNF13, DYNC1H1, BID, TNIP1, SPHK1, LAD1, RNF145, RAB8B, LACTB, IL1B, SLC15A3, LAPTM5, FMNL1, TGFBI, GRAMD1A, CTSB, CSGALNACT2, F3, TAOK3, HLA-DQA1, FCER1G, ZEB2, NBPF10, PIK3R5, TPM3, GLRX, TNFAIP8, CD44, TSLP, PELI1, GSAP, HIF1A, PIM3, MT-CO1, DUSP6, AP3B1, HLA-DRB5, IL7R, EPB41L3, GRN, GLA, COPE, CTSS, CXCL3, HLA-DRA, CD83, ATP6V1A, CRIM1, MFSD12, HLA-DPA1, C1orf122, TMEM123, CYTIP, ARRB2, FNIP2, TNFAIP3, MBP, CCL20, CAPZA1, CD300E, ADA, AIFM2, NBN, C1QC, CYBA, MPZL1, ATP6V1C1, IL2RA, C9orf72, TOM1, BST2, ARL4C, ITGAX, MTSS1, RFTN1, CYB5R4, DOCK4, CD53, IQGAP2, SLC11A1, MARCKS, SLC11A2, CCL3L3, PLIN2, CD48, SMAP2, ACOT9, EREG, RBM47, KDM7A, ZNRF2, CARD19, MT-CO2, ISG15, RGS1, BTG1, IQGAP1, ARL8B, METRNL, MXD1, CXCR4, NSMAF, CEP170, CTSZ, THBS1, CSF2RA, NPC2, PLEK, PGD, CANX, ALCAM, BASP1, RGL1, CTSD, GLIPR2, CCL3L1, LAMP1, ACSL5, TYMP, RNF144B, SAT1, EHD1, INHBA, GK, CMTM6, SNX10, CCL22, CXCL16, TANK, TPP1
